Gene lists read by software from the paper's tables and supplementary files (Rummagene). Names were converted to human gene symbols, whatever the organism studied; row order is not kept.

Genes (10): AHR, CCN2, ETV5, FBN1, FN1, FOXM1, HIF1A, IL6R, SPP1, TGFB1
Column: MolCe-43-408_Supple2.xlsx-Table_S2_Extended_Table_3-Supplementary_Table_S2_Extended_list_of_top_upstream_regulators_with_altered_mRNA_expression; MolCe-43-408.nxml--Symbol
Caption: the upstream regulators significantly activated or inhibited in the SNX RA (Table 3 and **Supplementary Table S2**)

Genes (634): ABCC3, ABCD2, ABHD12, ABRACL, ACAN, ACTA1, ACTA2, ACTG2, ACTN1, ACVR2A, ADA, ADAM12, ADAM19, ADAM9, ADAMTS12, ADAMTS2, ADAMTS6, ADAP2, ADCY5, ADCY7, ADGRA2, ADHFE1, ADPGK, AFF3, AHR, AIF1, ALDH1L1, ALDH1L2, ANK1, ANKRD1, ANKRD42, ANLN, ANO1, ANXA1, ANXA2, ANXA8, AOAH, AP1S2, AP5S1, ARHGAP30, ARHGAP44, ARHGEF40, ARID5A, ARL4C, ARPC1B, ARPC4, ASPM, ASPN, ATAD2, ATP13A3, ATP1A2, ATP1B3, ATP6V1B2, ATP8A2, ATP8B1, ATP8B2, AURKA, B3GNT5, B4GALT1, BASP1, BAZ1A, BCL2, BCL7A, BGN, BMAL2, BMP5, BMP6, BMPER, BOK, BUB1B, BZW1, C1orf162, C5AR1, CA5B, CACNA2D3, CAD, CADPS, CALD1, CALU, CAPG, CAPN2, CAPN5, CARHSP1, CASP10, CCDC141, CCDC61, CCL2, CCN1, CCN2, CCN4, CCNA2, CCNB1, CCNB2, CCNYL1, CCR5, CD109, CD14, CD163, CD1C, CD276, CD44, CD53, CD63, CD74, CD84, CD86, CD9, CDC20, CDH11, CDK1, CDK6, CDKN3, CDO1, CDR2L, CENPE, CENPF, CEP126, CEP55, CERCAM, CERKL, CHI3L1, CHPF, CHPF2, CHRM2, CHST3, CHSY1, CIDEA, CKAP4, CLEC5A, CLIC1, CLIC2, CLIP2, CLIP4, CLN6, CLTCL1, CMKLR1, CMTM6, CMYA5, CNKSR2, CNTN1, COL11A1, COL12A1, COL15A1, COL16A1, COL18A1, COL1A2, COL3A1, COL4A1, COL4A2, COL4A6, COL5A1, COL5A2, COL5A3, COL6A1, COL6A3, COL8A1, CORO1A, COXFA4L2, CP, CPNE5, CRABP2, CSF1R, CSF2RA, CSF2RB, CSGALNACT2, CSNK1E, CSRP2, CTHRC1, CTSB, CTSE, CTSK, CTSS, CXCR4, CYBC1, CYP1B1, CYP4B1, DDHD1, DDIT4, DDO, DHTKD1, DIAPH3, DIPK1A, DLG2, DLGAP5, DNAI7, DNM1, DOCK10, DOCK2, DPYSL3, DRAM1, DSE, DSEL, DSP, DUSP10, DUSP4, DYNC2LI1, EDEM1, EFEMP1, EHHADH, EMB, EMILIN1, EMP3, ENAH, ENC1, ENO1, EPHA7, EPYC, ETV5, EVC, EVI2B, EZH2, F2R, FABP5, FAM111A, FAM13A, FAP, FBLN7, FBN1, FBXO40, FGF7, FHL1, FHL3, FKBP10, FLNA, FLNB, FN1, FNDC1, FOSL2, FOXS1, FRRS1L, FRZB, FSCN1, FSD1L, FSD2, FSTL1, FTL, FXYD5, FYB1, GABRG1, GAL3ST4, GALK1, GALNT1, GALNT10, GAS2L3, GJB3, GLDN, GLIPR1, GLOD5, GNB4, GPCPD1, GPNMB, GPR183, GPX1, GPX7, GRN, GSKIP, GSTA4, GUK1, GUSB, HAS2, HCLS1, HDAC7, HELLS, HGF, HIF1A, HIF3A, HK2, HMMR, HPRT1, HTRA1, HYAL1, HYAL2, IFNAR1, IFT57, IGF1, IGFBP5, IGFBP7, IL10RA, IL17RA, IL1R1, IL1RN, IMPDH1, ING5, INPP4B, IPCEF1, IQGAP1, IRAK1, IRF5, IRF6, IRF8, ITGA4, ITGA5, ITGAL, ITGAM, ITGB1, ITGB2, ITGB5, JAK2, JHY, JPH1, JPT1, KCNH7, KCNMB1, KCTD10, KCTD12, KCTD15, KIF11, KIF20A, KIFC1, KLF15, KLF6, KLF9, KLHDC1, KLHL34, KLHL38, KNL1, KNTC1, KPNA2, KRT19, LAPTM5, LASP1, LCP1, LCP2, LGALS3, LGALS3BP, LGR6, LIMK1, LIMS1, LIPA, LIPE, LITAF, LMF2, LMNA, LMNB1, LMOD3, LNP1, LOX, LOXL1, LOXL2, LOXL3, LPXN, LRRC14B, LRRC34, LRRC4C, LRRC8A, LSMEM1, LTBP2, LUM, MAN2A1, MAOB, MAP2K3, MAP4K4, MARCKSL1, MB, MCM2, MCM3, MCM4, MCM6, MCM7, MCUB, ME3, MEOX1, MFAP4, MGP, MICAL1, MICAL2, MKI67, MLF1, MMP12, MMP14, MMP19, MMP2, MPEG1, MRC1, MSN, MSR1, MTHFD1L, MTMR7, MVP, MYBPHL, MYD88, MYH10, MYH3, MYH9, MYO1E, MYO1F, MYO5B, MYO9B, MYOF, NAGLU, NCAPG, NCAPG2, NCAPH, NECAP2, NEK6, NES, NFE2L3, NFKBIZ, NHSL1, NOX4, NR1D1, NRAP, NRG1, NUF2, NUSAP1, OLFML2B, OPCML, P2RY2, P3H1, P3H3, P4HA1, P4HA2, P4HA3, PAIP2, PAQR4, PARP14, PARP3, PCBP4, PCSK6, PCSK7, PDE1B, PDE5A, PDGFRL, PDIA6, PDLIM1, PDLIM3, PDLIM7, PDZD2, PER1, PFDN5, PFKL, PFN1, PGAM2, PGM2, PKD1, PLAG1, PLAUR, PLBD2, PLCL1, PLEKHA7, PLEKHF1, PLEKHG5, PLIN2, PLOD1, PLOD2, PLP1, PLPP1, PLS3, PLXNA3, POLR3H, PON2, POSTN, PPFIA4, PPFIBP2, PPIB, PPIC, PPP1R18, PPT1, PRC1, PRCP, PREX1, PRIMPOL, PRLR, PRSS35, PTBP3, PTGER3, PTGIS, PTK7, PTPN6, PTPRC, PXDC1, PXDN, QSOX1, RAB11FIP1, RAB13, RAB31, RACGAP1, RAI14, RALB, RARRES1, RASD2, RBP4, RCAN1, RCC2, RCN1, REEP1, REEP4, RELL1, RERGL, RFTN1, RGS6, RHOG, RIPOR2, RNF125, RNF207, RPS6KA5, RRAS2, RRM2, RSPRY1, RTL10, RUNX1, RXRG, S100A11, S100A6, SAMD12, SAMD9L, SAMHD1, SBSPON, SCD5, SCN1A, SEC24D, SEC31B, SEC61A1, SELENBP1, SEMA3F, SEMA5A, SERPINB9, SERPINE1, SERPINE2, SERPINF1, SERPINH1, SERTAD4, SFRP4, SGPL1, SH2B3, SH2D1B, SH3BGRL, SH3BGRL3, SHCBP1, SHMT2, SLC11A1, SLC12A9, SLC15A2, SLC16A3, SLC20A1, SLC37A2, SLC43A1, SLC43A2, SLC6A6, SLC7A7, SMAD6, SMAD9, SMAP2, SMC2, SMTNL2, SNAI2, SNX10, SNX12, SOCS3, SOD3, SORL1, SOX5, SOX6, SPARC, SPOCK2, SPP1, SPRY3, SRPX2, STAB1, STEAP1, STEAP2, STK17B, SUGCT, SYDE2, SYNM, SYTL2, TACR3, TAGLN2, TANC2, TDP1, TDRD12, TEP1, TES, TFEC, TGFB1, TGFB1I1, TGFBI, THBS1, THRA, THRSP, THSD1, THSD7A, TIMP1, TK1, TLR1, TLR8, TM4SF18, TMED3, TMEM165, TMEM167A, TMEM45A, TMEM60, TNC, TNFAIP6, TNFRSF12A, TNS1, TOP2A, TOR3A, TOX, TPM4, TPST2, TRAM2, TREM2, TRIB2, TRIM38, TRMT9B, TRPS1, TSPAN11, TTYH3, TUBB, TUBB2B, TUBB6, TXNDC16, TXNDC5, TYROBP, UBTD1, UCP2, UNC45B, UNC5B, UNC93B1, USP54, VARS1, VASH1, VASH2, VAT1, VCAM1, VCAN, VIM, WDFY4, WDR1, ZBTB16, ZMYND19, ZNF660, ZXDC
Column: MolCe-43-408_Supple1.xlsx-Table_S1_Full_list_of_DEGs-Supplementary_Table_S1_Full_list_of_differentially_expressed_genes_DEGs_Relative_amounts_of_gene_transcripts_were_expressed_in_FPKM
Caption: 30 mRNA species differentially expressed at the highest levels are shown (Fig. 2 and **Supplementary Table S1**)

Paper: PMC7191046
